Gene lists read by software from the paper's tables and supplementary files (Rummagene). Names were converted to human gene symbols, whatever the organism studied; row order is not kept.

Genes (7): GRM4 GRM3 SLC1A2 GRM2 GRM1 GRM5 GLS
Column: mBio.00902-14.pdf-3-Unnamed_0
Caption: to infection of the brain with JEV or WNV (change, >1.4-fold; P < 0.003) (**Table 4**)  TRNA synthetases are upregulated in infection of the brain with JEV or WNVaFold changeAARSCARSGARSIARSLARSMARSNARSRARSSARSTARSVARSWARSYARSEPRS

Genes (11): AARS1 TARS1 IARS1 RARS1 YARS1 VARS1 CARS1 NARS1 WARS1 LARS1 EPRS1
Column: mBio.00902-14.pdf-4-Unnamed_0

Paper: PMC3952157
